Paper: PMC5429528
Gene lists read by software from the paper's tables and supplementary files (Rummagene). Names were converted to human gene symbols, whatever the organism studied; row order is not kept.

Column: 12885_2017_3314_MOESM1_ESM.xls-SupplTableS1_xls-Unnamed_7
Caption: Study participants were genotyped for a total of **1**  Annotation of the 1421 SNPs present on the Illumina SNP Cancer Panel array. (XLS 302 kb)
Genes (400): ABCA1, ABCA5, ABCA6, ABCA7, ABCB1, ABCB11, ABCC2, ABCC4, ABCG8, ADH1C, AHR, AHRR, AIMP2, AKR1A1, AKR1C3, AKR1C4, AKT1, ALAD, ALDH1L1, ALDH2, ALOX12, ALOX15, ALOX5, AMACR, ANKK1, APAF1, APBB3, APC, APEX1, APOA2, APOB, APOE, AR, ARHGDIB, ARNT, ARVCF, ATM, ATP1B2, AURKA, AXIN2, BAK1, BARD1, BAX, BCL2L1, BCL6, BCR, BHMT, BIRC2, BIRC3, BLM, BPI, BRCA1, BRCA2, BRIP1, CALCR, CASP10, CASP3, CASP8, CASP9, CASR, CAT, CAV1, CBR1, CBR3, CBS, CCL5, CCNA2, CCND1, CCND3, CCNH, CCR2, CCR3, CCR5, CD14, CD4, CD40, CD80, CD81, CD86, CDC25A, CDC25B, CDC25C, CDH1, CDK4, CDK5, CDK7, CDKN1B, CDKN1C, CDKN2A, CETP, CFH, CGA, CHEK1, COL18A1, COMT, CRP, CSF1R, CSF2, CSF3, CSTF1, CTH, CTLA4, CTNNB1, CTSB, CTSH, CX3CR1, CXCL8, CXCR2, CYBB, CYP17A1, CYP19A1, CYP1A1, CYP1B1, CYP24A1, CYP2C19, CYP2E1, CYP3A4, CYP3A7, CYP7B1, DHDH, DHFR, DIO1, DNAJC18, DRD1, DRD2, DRD4, EDN1, EFNB3, EGF, EGFR, ENG, ENPP1, EPHX1, EPHX2, ERBB2, ERCC1, ERCC2, ERCC3, ERCC4, ERCC5, ERCC6, ESR1, ESR2, EXO1, EZR, FANCA, FAS, FASLG, FBXW7, FLACC1, FOS, FOXA1, FOXC1, FUT2, FZD7, GATA3, GC, GDF15, GGH, GHR, GPX1, GPX2, GPX3, GPX4, GRPR, GSK3B, GSTA4, GSTM3, GSTP1, GSTZ1, HADHA, HFE, HIF1AN, HMGCR, HSD17B1, HSD17B2, HSD17B4, HSD3B1, HSD3B2, HSPB8, HTR1B, HTR1D, HUS1, ICAM1, IFNAR2, IFNG, IFNGR1, IFNGR2, IGF1, IGF1R, IGF2, IGF2R, IGFALS, IGFBP1, IGFBP2, IGFBP3, IGFBP5, IGFBP6, IL10, IL10RA, IL12A, IL12B, IL13, IL15, IL15RA, IL1A, IL1B, IL1RN, IL2, IL3, IL4, IL4R, IL6, IL6R, IL7R, INSR, IRF1, IRF3, IRS1, JAK3, KRAS, KRT23, LCAT, LDLR, LEP, LEPR, LIG1, LIG3, LIG4, LIPC, LITAF, LMO2, LMOD1, LPL, LRP5, LRP6, LTA, MAOA, MASP1, MATR3, MBD2, MBD4, MBL2, MDM2, MEST, MET, METTL1, MGMT, MLH1, MMP1, MPDU1, MPO, MRPL39, MSH2, MSH3, MSH6, MSR1, MTHFD2, MTHFR, MTR, MTRR, MX1, MYBL2, MYC, MYNN, MYO5A, N4BP2L1, NBN, NCF2, NCOA3, NFKB1, NFKBIE, NICN1, NINJ1, NOD2, NOS2, NOS3, NPAT, NQO1, NR1H4, NUBP2, OCA2, OGG1, OPRD1, OPRM1, P2RX7, PAK6, PARP1, PARP4, PCNA, PCTP, PDGFB, PGR, PHB1, PIM1, PIN1, PLA2G2A, PLA2G6, PLK1, PMS1, PMS2, POLB, POLD1, POLR1G, POT1, PPARG, PPP1R13L, PTEN, PTGS1, PTGS2, PTH, RAB15, RAC1, RAD23B, RAD51, RAD52, RAD54L, RAG1, RB1CC1, RERG, RET, RGS17, RGS5, RGS6, RHOA, RMDN2, RNASEL, ROS1, RPA4, RXRA, RXRB, SAT2, SCARB1, SCUBE2, SEC14L2, SELE, SELENOP, SFTPD, SHBG, SLAMF1, SLC19A1, SLC23A1, SLC23A2, SLC2A1, SLC2A4, SLC30A1, SLC30A4, SLC39A2, SLC4A2, SLC6A18, SLC6A3, SOAT2, SOD1, SOD2, SOD3, SSTR3, STAT1, STK11, TCTA, TEP1, TERF1, TERF2, TERT, TFF1, TFF3, TFRC, TGFB1, TGFBR1, TGM1, TLR2, TNF, TNFRSF10A, TNFRSF1A, TNIP1, TNKS, TP53, TP53I3, TP63, TSG101, TSPO, TXNRD2, TYMS, TYR, UCP3, UGT1A8, VCAM1, VDR, VEGFA, WRAP53, WRN, XBP1, XPA, XPC, XRCC1, XRCC3, XRCC4, XRCC5, ZFPM1, ZNF230, ZNF350

Column: 12885_2017_3314_MOESM2_ESM.xls-NEW_supTable2a_txt-Unnamed_2
Caption: of Cancer Signalling Network (ACSN) [36]. According to the ACSN, 178 out of the 14**2**  Results of the single marker association tests for each of the 141 DNA repair-related SNPs with MAF ≥ 0.05 present on the SNP Cancer Panel array which have passed genotyping quality controls. (XLS 145 kb)
Genes (42): APEX1, BARD1, BLM, BRCA1, BRCA2, BRIP1, ERCC1, ERCC2, ERCC3, ERCC4, ERCC5, ERCC6, EXO1, FANCA, LIG1, LIG3, LIG4, MBD4, MGMT, MLH1, MSH2, MSH3, MSH6, NBN, OGG1, PARP1, PCNA, PMS1, PMS2, POLB, POLD1, RAD23B, RAD51, RAD52, RAD54L, WRN, XPA, XPC, XRCC1, XRCC3, XRCC4, XRCC5
